Gene lists read by software from the paper's tables and supplementary files (Rummagene). Names were converted to human gene symbols, whatever the organism studied; row order is not kept.

Genes (72): ACTB, ACTG1, AGBL5, ANK3, APC2, ATP5F1A, ATP5F1B, ATP8A1, CAD, CALB2, CDC42BPG, CKAP5, CYP26C1, DCUN1D3, DNAH2, DNAJC11, DSP, EIF4A2, EVI5, EXOC5, FOLR2, GAPDH, GLDC, GRTP1, GSTP1, HSP90B1, HSPA5, HSPA8, INTS7, JUP, KRT76, KRT9, LPL, LRIF1, MYO3B, NAA50, NAP1L4, PARP14, PCLO, PFKP, PI4K2B, PLCL1, PPM1F, PRDX1, PRDX2, PSD2, PSMC5, PUS1, RAB14, RAB39A, RAB6A, RAB6B, RAD50, RBBP6, RPL18A, RPL19, RPL35, RPLP0, RPS26, SGO2, SHMT2, SVOP, TBC1D8, TUBB, TUBB2A, TUBB2B, TUBB4A, TUBB4B, TUBB6, TUFM, WDR19, XKR4
Column: aging-12-103434-s001..docx-0-Gene_names
Caption: of 76 proteins considered as the putative interactors of cytoplasmic PCNA for further analyses (**Supplementary Table 1**)

Paper: PMC7377826
